Gene lists read by software from the paper's tables and supplementary files (Rummagene). Names were converted to human gene symbols, whatever the organism studied; row order is not kept.

Genes (148): CCR1, CCR6, TNFRSF13C, ADORA2A, ICOS, CCL8, CXCR2, IDO1, TGFB1, CCL2, KLRK1, HLA-DOB, IL10, CCL16, CCR2, TNFSF13B, CCL19, HLA-DMB, STING1, TNFRSF25, CCL13, CXCL16, TNFSF9, IL6R, HLA-DQA1, CXCL1, TNFRSF18, XCL2, CCL21, CCL22, CD96, CCL1, CXCL11, ICOSLG, VTCN1, HLA-DPB1, CXCL13, CXCL9, CCL26, LTA, HLA-DRA, HAVCR2, CD48, CCL18, CCL11, CXCR4, CXCL10, LAG3, CCL7, TNFRSF14, CCL3, TNFSF4, PDCD1LG2, HLA-E, CCR7, BTLA, TNFSF18, CXCL12, HLA-DMA, TNFSF14, CD70, IL2RA, VSIR, CD160, XCL1, CCL28, CXCR3, CD244, CCL5, CCR5, TNFRSF17, HLA-DQA2, CD28, TNFRSF13B, HLA-A, CXCL14, KLRC1, XCR1, NT5E, IL10RB, CCL15, TNFSF13, B2M, KIR2DL3, TAPBP, CXCL3, IL6, CSF1R, CCL20, CX3CR1, HLA-F, TNFRSF4, ENTPD1, MICB, HLA-G, CXCL2, HLA-B, BTNL2, TAP1, CXCR1, TNFRSF9, CCR9, KIR2DL1, CD276, TIGIT, CD86, CCR3, PVR, CCL25, CCL17, TGFBR1, HLA-DQB1, CX3CL1, HLA-DPA1, CCR10, CXCR5, CXCL6, KDR, CCR4, CD80, CXCL5, PDCD1, TMIGD2, HHLA2, CCR8, CTLA4, LGALS9, HLA-DOA, CCL14, CXCR6, CD40LG, CD274, CXCL8, HLA-DRB1, HLA-C, CD40, CCL27, NECTIN2, ULBP1, CCL23, TAP2, CCL4, TNFSF15, CCL24, CXCL17, CD27, RAET1E, TNFRSF8
Column: CTM2-10-e219-s003.xlsx-Sheet1-Unnamed_3; CTM2-10-e219-s001.xlsx-Sheet1-Unnamed_2; CTM2-10-e219-s002.xlsx-Sheet1-Unnamed_3
Caption: Supporting Information  Click here for additional data file

Paper: PMC7668290
